Paper: PMC7904832
Source: Rummagene, which extracts columns of genes from supplementary tables. Genes are given as human symbols even where the study used another organism, and not in the table's order.

Column: 41398_2020_1145_MOESM9_ESM.xlsx-Supplementary_Table_6-Unnamed_21
Caption: found that (i) higher inbreeding coefficient (FROH) increased the risk of suffering AD [βFROH (CI9**5**]  Supplementary Tables
Genes (8): CD2AP, FERMT2, APP, PLCG2, ACE, SORL1, HS3ST1, ADAM10

Column: 41398_2020_1145_MOESM9_ESM.xlsx-Supplementary_Table_8-Unnamed_1
Caption: found that (i) higher inbreeding coefficient (FROH) increased the risk of suffering AD [βFROH (CI9**5**]  Supplementary Tables
Genes (40): TMEM220, BATF, FAM221A, SNW1, DCAF5, CDKAL1, MTRF1L, MYH8, ADCK1, EVA1C, RIMS1, MYH1, LRP1B, ASTN2, CCDC126, ALKBH1, EXOSC8, FGF9, SPTLC2, EXD2, ACTN1, RGS17, SLIRP, MYH2, TRIM32, C1QTNF7, GPR12, ASIC2, PAN3, MYH4, TRA2A, CC2D2A, ALG5, STK31, SUPT20H, NECAB1, JDP2, GALNT16, ADPRM, FBXO5

Column: 41398_2020_1145_MOESM9_ESM.xlsx-Supplementay_Table_10-Unnamed_32
Caption: found that (i) higher inbreeding coefficient (FROH) increased the risk of suffering AD [βFROH (CI9**5**]  Supplementary Tables
Genes (9): CD33, BIN1, SORL1, ACE, APP, CD2AP, HLA-DQB1, APH1B, SPPL2A

Column: 41398_2020_1145_MOESM9_ESM.xlsx-Supplementary_Table_11-Unnamed_1
Caption: found that (i) higher inbreeding coefficient (FROH) increased the risk of suffering AD [βFROH (CI9**5**]  Supplementary Tables
Genes (1419): TNFRSF11B, ZBTB39, RFX3, FANCF, TAC3, NAALADL2, SSBP1, CPM, VLDLR, CAP2, LRRC31, NRF1, KCNK2, NEDD1, AOPEP, ZNF609, POLR1B, CPPED1, API5, NOD1, DEPDC1, FMO1, INIP, CCL5, SIGLEC12, UFL1, PAMR1, PTGR2, KLRB1, F13B, OR51L1, SAP130, TPMT, SPECC1L, PPM1L, DAB1, WASF1, MRPL39, TAOK3, OR52A1, MGME1, CENPP, KIF13A, GAS2, PLK2, RAB5B, GADL1, CBR4, FBXL17, TEAD1, RDH16, OR51A4, CCNA2, PTPRO, DUSP19, OR8A1, GIN1, ARHGAP15, OGN, RIPPLY2, ZC3H14, KRTAP15-1, CHRNA5, FHL5, FBXO5, AMZ2, PLSCR2, JAM2, RRM1, PRSS37, TRAM1, RERG, CAMLG, SGCD, DARS2, KCNG3, MOBP, PTPRD, ADGRA3, RUSC2, CLMP, MIOS, PHOSPHO2, ERLEC1, KLHL32, VASH1, TSNARE1, CARF, ZNF396, ERO1B, FDFT1, ZNF300, ZNF175, PNISR, PCCB, PLSCR5, ZW10, OR52I1, ATG14, RAD51, RECQL, NHLRC3, HDAC7, DOCK10, MAP3K7, KLHL41, MYRIP, TMEM263, ZMAT4, GLRX2, TDP2, PA2G4, NDUFAF6, TIGD6, OR51E1, FRS2, FEZ1, CHD8, ZNF862, SUDS3, STAG1, TBC1D15, SDHB, AGA, PENK, WDR12, KCNIP4, HAS1, NEMP1, IARS1, CSF1R, SEC24A, LRP1, TENT4A, PTPN21, TBC1D12, CLRN2, UBAC2, FBXO34, KRTAP19-3, TDO2, BEST3, RGS10, F13A1, THG1L, CADPS, RSL24D1, PCYOX1L, KIAA1328, INAVA, PHF20L1, F5, NHLRC1, PNLIPRP3, FMO4, ELP1, CAPSL, STK3, RUNDC1, GDPGP1, ACTL7B, IPO7, MOXD1, CADM2, P2RY14, UNC13B, PLAG1, AMOTL2, CFAP77, MAP3K13, TRIM29, RRAS2, MCM9, STRADA, RAD54B, UQCC6, SLC19A2, ANKRD42, CLIC6, COL28A1, IREB2, OR8B8, PSMA4, BORA, GYS2, LAMC1, BDKRB2, SMIM14, EXOSC8, RAP1GDS1, PRKAB2, GTF2E2, ANGEL1, PKNOX2, CRISPLD1, NUP107, GABPA, ADAMTSL1, SLX4IP, C1QTNF3, NCKAP1, BPTF, OPRM1, FAT1, MRGPRX2, EPHA5, MED12L, OR51G2, RANBP6, LRRC40, NMNAT2, UCHL5, PUM3, FAM171A1, KRTAP9-4, TTC8, FAM184A, PRKN, LYZ, KCMF1, MYO3A, NELL1, RPP14, CS, RSPH3, COQ3, SCHIP1, TXNDC15, PLEKHA8, METTL24, LRRC74A, ORC4, HRNR, MTRF1L, VWA5A, P2RY12, NT5DC3, SOX30, AFF3, APPL1, CC2D2A, KRTAP13-4, ZNF783, LIAS, ANGPT1, LIN52, NEDD4L, ARHGEF38, LINGO2, ADCY2, MYO7B, RFX6, ZBTB41, COL25A1, BANF2, PAN3, HMGCLL1, COQ6, OR52J3, SLC30A1, ACVR2A, STON2, WEE1, CTPS1, WDR59, PPIP5K2, LYZL1, KIF21B, ESRP1, FARP1, AZIN1, TAX1BP1, CYP2C19, NOM1, TMEM218, PITX1, ZNF618, CTSB, RAB27A, PIK3C2A, KRTAP22-1, SSBP2, HUNK, RGS17, TBPL2, TIFAB, EML4, EI24, SORCS2, SRGAP3, TM9SF2, CHCHD5, ENPP3, FAM193A, XKR9, ST8SIA1, EFR3A, TMSB10, LIG3, ITGA4, MYH2, ADGRG6, TMOD1, PDZD2, NALCN, VEPH1, DSE, GNPAT, MTMR14, FREM1, ADAMTS15, ZNF710, TRIM68, CXCL13, NECAB1, KRTAP9-3, ZNF143, ATP8A1, PPP2R3A, OTUD4, UPB1, TMEM161B, RBM27, FAM168B, SLC71A1, CXCL5, TXNDC8, FAM162B, B3GALT2, ERVFRD-1, RIMS2, LHFPL7, GNPDA2, OVOL2, CXCL1, PABPC4, ZNF425, BMP8A, EML6, TTL, MMS22L, TADA3, CNTN1, DDX31, OPCML, SEC24B, PDE10A, PROSER1, CFHR5, ACKR5, CYP2J2, MCUB, SAMD7, CCDC198, SPTLC3, CDK19, CCDC15, SERPIND1, MAPK1IP1L, CD83, FAHD1, PLEKHB2, SGSM1, ELMO1, KATNAL1, MYO1A, CMTM8, FASTKD1, REXO2, ALDH6A1, ARL5A, SMOC2, SCN4A, SRD5A1, HDGFL1, STK24, UPK1B, HS3ST6, RBM7, NOL8, AGBL1, CHRNA3, IQCJ-SCHIP1, SOCS4, TBC1D4, AGK, PDE1C, NOC3L, DENND4A, SUPT20H, CDSN, PLCE1, WDFY1, PDGFRA, MGAT5B, CYCS, ANAPC10, MEIOB, FGF12, PYROXD1, MFSD11, SRP19, CCT2, ANKRD52, QRSL1, TMTC4, CD44, VPS13B, TDG, EIF5A2, RTCA, RD3, KCTD16, NPNT, PTGES3L-AARSD1, MT1F, FLRT3, TTC17, RPL22L1, INTS8, PIBF1, ASB14, SEC11C, KRTAP4-1, FBXO11, RYK, OIP5, SAMD12, ZNF746, ZFR, WDR48, BCAS3, GABRA1, JAZF1, USP3, FSD1L, RAPGEF2, TDRD7, DDX46, NDUFAF1, SLFNL1, ATP5PF, HIPK2, PIWIL4, MAPT, SOX7, HLA-C, PNLIP, OR52R1, FRZB, RPL27, NCF2, DNAJC10, RNGTT, STOM, ZNF678, OR51V1, MLANA, NUP93, SMARCD2, USP25, TRPM3, SPATS2, GRB14, SERPINE2, NDST3, CACNA1S, HMGXB3, CFHR2, HPCAL4, AK7, GTF2A1, PHC3, LRRIQ4, UBXN8, SKIL, TBXAS1, KRT33B, CCHCR1, MAP3K2, GUF1, GRID2, DCTN4, TPH2, PXK, PARD3B, SUB1, PI4KA, AMMECR1L, ANKRD45, TRDN, SPX, SNX5, SKAP2, SLC35F5, REEP5, C6orf15, CEP295, GALNT13, PIGB, P2RY13, FKBP14, KIAA1671, CCDC90B, SLC44A1, SPRTN, EXOC5, EXOSC9, LCOR, UGGT1, PTGES3L, OR8G1, CYP2C9, OR51F1, NOS1, SSB, FRY, PGM2, CLASP1, MEIS2, VTCN1, INTS7, CLINT1, VIRMA, PLPPR5, BRD10, LY86, FMNL3, SPATS2L, SNTN, FAM161B, BMP4, PATE2, STXBP5, PPP1R12A, CENPL, NRDE2, LHFPL6, TAT, IL7R, WDR19, FBXL4, OR8D1, PTPN13, LPGAT1, CALCA, ADAMTS12, ATP13A2, HEATR9, FSAF1, KRTAP4-2, COQ10A, REV3L, RHOH, KIAA1217, UNC13C, PTK2B, GLS, ADRA1A, PATJ, CYB5R4, AFF1, RUNX1, CYP7A1, SLC2A2, PREPL, NDUFV2, AIMP1, GGPS1, ETNPPL, HIRA, NDUFS5, HPGDS, OTOL1, PLCZ1, CDON, MYL6B, LARS1, RANBP17, SYTL3, SLC5A11, KNL1, VSTM2A, DDX42, MCTP1, JMJD4, SPPL2C, KLHL23, FYB1, HLA-DRA, DNAL1, LDB3, CCPG1, AUH, CDIN1, SLFN5, C5orf52, ZC3H6, B3GALNT1, ACOT13, UTP23, QRFPR, RREB1, PCTP, DNAH7, HSPH1, WDR17, OR51G1, PRTG, SOX5, SPATA31D1, HIBADH, RPE65, ZNF777, CCDC172, ZNF800, RPL9, DRD2, OSBPL10, GORASP1, SMC5, FREM2, SNX18, ARID4B, LCP1, SORCS1, USP45, ZNF397, CTSO, RUBCNL, CCER1, RASSF3, PRIMA1, FER1L6, YEATS4, MDFIC, DDX11, HOOK1, ZC3H15, MAFB, SLCO1C1, GMDS, GTF3C1, CHEK1, PPM1B, SLIT1, ROBO3, KRTAP9-1, SLC48A1, BBS7, AP1S3, SNX13, TRIM27, PDHX, BMPR1A, PIWIL3, PXDC1, DPY19L4, CLEC16A, NOL4, BTG1, SERPINC1, ZKSCAN8, SLC71A2, PRKCI, TPD52L3, RNF146, BRCA2, TSPAN11, SCRN1, CENPF, OR51F2, ARPC5, STMN4, PPFIA2, NRXN3, TECTA, STOML3, EPYC, ZC3H8, SCN1A, TEX36, EZR, HERC1, KCNK13, CYP2C8, LAMC2, NSMAF, PIP4P2, ATP5MC3, TP53INP1, ERCC3, MAMDC2, TIMD4, SGO1, OSTC, CSNK1G1, GGCT, TDRD9, ATG5, PATE1, MINDY3, KERA, SLC75A1, TTLL5, GPC5, E2F8, IL1RAP, LPCAT1, KCNT2, GNAL, ACRV1, RTN4IP1, VDR, CD101, UGT3A1, KIF14, LSM11, DLGAP1, BDKRB1, SLCO1B1, SYK, PDS5A, LYST, AMFR, ADD1, TMEM106A, PROX1, OMD, RDM1, NDUFS6, FBXL2, HSD17B13, GPM6A, MXRA7, VPS8, TBC1D1, ATF2, ALG5, JAKMIP2, CKMT2, ANKFN1, TAF1D, SAXO1, KRTAP6-3, FLG2, NRXN1, PROC, MRTFA, BTNL2, ANXA13, HNRNPC, EHF, FAT3, KRT34, ACSM6, N4BP2, CHD1, TSPYL1, PLAC8L1, ZSCAN30, KRTAP4-6, ZNF214, CDC14A, KRTAP19-4, TBC1D7, CCNE2, PTPN14, TG, SRSF11, PSMC5, PDCD1LG2, WDR33, CHN1, L3MBTL4, DEMA1, CLTCL1, RFFL, UGT8, GABRG2, GALNT2, GAD2, GPR137B, ZNF24, SDR9C7, FA2H, TRABD2A, ADPRM, GSR, UNC79, MRPL36, GCH1, TRAF3IP2, ZNF133, KRTAP4-5, SLC38A11, MYH1, PCSK2, GSG1L, CNTN5, GRID1, COBLL1, ACSS3, BCL11B, SEL1L, RAB27B, ADGRF1, ARPC4, KLHDC2, AFG2A, KLHDC1, DIRAS2, IL17B, MED23, GLT8D2, RIMBP2, NNMT, NLRP14, MRPL40, LRP1B, MTMR12, GLIS3, FUT4, RPA3, RABGAP1L, PRRC2C, SMYD2, TSHZ2, ARHGEF3, ODR4, STX7, TAS2R5, STT3A, OR51S1, TYW5, ASIC5, LRRC10, BORCS7, LRP2, SKP2, ELOVL4, PAWR, VEGFC, SMIM43, KLB, NRG3, BKGD, PRG4, SPARCL1, ZNF169, LMBR1, IQCJ, ARPIN-AP3S2, SLC14A2, ODAD2, PRPS1L1, OR51E2, OR52A5, KCTD8, ZNF165, SLCO1B3, LGALS3, PCSK1, SLC16A10, ZNF398, INTS12, SIGLEC6, TRIP4, RFC1, NUSAP1, UBP1, HELLS, APOBEC4, FAM81A, KRTAP9-9, ADRB2, OR52I2, ZNF282, ST6GALNAC1, FMO5, GPR75, CHRNB4, IKZF4, BNIP2, TAF15, ARHGEF4, SLC35A3, LRRC34, MKX, NUP35, SLC25A46, PCBD2, SAR1B, LMBRD2, RASGRF2, NUDT21, HSPA8, ABCE1, ENTPD5, TRIM45, SLC3A1, SWAP70, ARHGAP42, ICA1L, FAM117B, DLG2, OR8B4, LYZL6, TTF2, HYLS1, CHRNA1, DCN, NPM1, C1QTNF7, RNF115, C4orf36, ACYP2, TIAM1, ABHD6, ZFPM2, CX3CR1, TBCK, ADAMTS3, OR8D2, SLC25A38, PDS5B, PHLPP2, NTM, SUSD2, CYP2R1, NUAK1, HSP90B1, USP34, PPIG, DCC, TRMT13, GPR160, FBXL22, B4GALT4, POLR2D, PKIA, PNOC, FKTN, CCDC180, CIB1, GFRA1, RBP2, MIDEAS, UFD1, ADAMTS20, PSORS1C2, ABAT, HS6ST1, IL17RD, ADAM19, SORCS3, ZSCAN16, GRK4, OR52E2, ASIC2, TNRC6A, USP8, DBT, STAT1, MACF1, MAPRE2, ANXA5, SNX30, SDCBP, TMEM220, RAB3IP, PYGO1, KAZN, TMEM232, DSTN, CAPZA3, APIP, NID1, ZBTB16, EML5, ARHGAP31, HYKK, TCP11L2, AP1G1, ITGA8, PNLIPRP1, ACOT12, AS3MT, AQP4, SLAIN1, GPR87, PAPSS1, NUP153, EPC1, CDC73, PLSCR4, BRK1, DCLK1, OR8G5, TMBIM6, FRMD4A, CBLB, TMEM108, SLC37A2, STIM1, DOCK2, GRM8, MYH4, ERBB3, BCKDHB, CCDC47, BLZF1, USP50, MTCL3, PDLIM1, ABLIM3, ALDH1A2, DCANP1, GPX3, TIAL1, FTSJ3, SNAP29, RAB3C, OR51D1, KLHL20, LYN, MACROD2, TSHR, KCNV2, ACTL7A, SMCO4, ARHGEF26, RAB22A, GLDC, NXPE1, GPC6, LCA5, WIPF1, TTK, NOP14, CEP128, CCDC7, DTL, TPGS2, CHST9, CASP6, SIGLEC8, ZEB1, BBS9, SCEL, SH3RF1, PDIA4, SNAP47, FANCD2OS, CYP2C18, ADGRL3, MECOM, KRABD3, ERC2, RGMB, MYH8, CDKN2B, CELF4, FBP2, N4BP2L2, CSRNP1, KIF6, CSMD2, CPNE9, RIPOR2, EDNRB, SPEF2, RANBP3L, FNDC3B, RNF32, CLASP2, IL21R, TYRP1, NXPE4, DDX59, MSRB3, MTR, EGLN1, IFI35, CNNM2, KAT2B, TRIM67, DIAPH3, NT5DC1, NBR1, SH3RF2, SMARCAD1, GNAO1, SH3BP2, MAPK10, DIS3, DPYSL2, RNF4, KRTAP19-6, AHI1, CHD1L, LUM, RBMXL2, PALM2AKAP2, SAMD4A, SANBR, NEB, COLEC10, KANSL1, FBXO16, TRIM32, PPARGC1B, MGAT4C, FAXC, JMJD6, SYNPR, ARPC4-TTLL3, PRL, PTGFRN, TTC21A, SUOX, FAM174A, ARF6, MT1B, VAPB, IWS1, KCNMB2, CFH, SEC62, CDKN2A, LRCH1, SYNE2, QDPR, FZD3, CRY1, FANCD2, NBEAL1, RTF1, KCNJ16, XKR6, METTL5, SC5D, BTBD3, BBS2, RGL1, PUS3, ADCYAP1R1, KRT33A, GTF3C4, ACTRT3, XPO1, RCAN1, GRK5, RPS6KA5, KLF9, BFSP1, MAP3K3, FBXO21, RPS26, SUPT16H, ATG2B, GABRB1, CDC45, AKR1C4, WLS, DNAH11, PSME4, FHOD3, UBR3, AGMO, POU2F3, SVIL, EIF3H, CAMKMT, CYP27C1, RPUSD2, FAM89A, DNAH14, GFRAL, MYCT1, GNS, CCDC32, EDARADD, C2orf69, FAM8A1, TMPRSS5, JAG1, ESR2, STK35, COMMD8, GPD1L, TPR, ZNF462, PSMA1, SPIDR, RBP1, GPRC6A, GMNN, BRCA1, NAA30, FER, CDK13, SYNE1, UGT3A2, SLC7A14, MACROH2A1, PLA2G12A, KIAA1958, E2F7, CCDC54, SLC6A3, PZP, ZNF786, ME1, KCNJ15, ANO6, TGM3, CNTLN, MSL2, SMARCC2, PAH, ABCC9, HS3ST3A1, MTAP, NKAIN2, CTH, RAB2B, SLC26A2, PMM2, SCN11A, MARVELD3, PARD3, RIC1, ASF1A, NDST1, DBX2, ANO2, AARSD1, C11orf71, CNKSR3, HERPUD1, CAMSAP2, HTT, USH2A, CHRNA2, CRHR1, ARSG, CLYBL, NPY, BAG3, TNIP2, NEMF, ZBTB37, RPGRIP1, NPFFR2, ARG1, EPB41L2, TRAK1, UHRF2, FBP1, IL33, CHP1, CFAP210, GATA4, TEX15, ADGRB3, ZNF410, GEM, TMEM186, CREB5, ROR1, OGFOD1, NEK2, PDE12, PCCA, INSC, STRIP2, ECHDC1, SVEP1, CKAP4, TBCE, ESD, HAGH, PAPOLA, RC3H1, KRTAP21-3, RO60, NPVF, CCDC181, ZAR1L, TTLL13, WDHD1, ACSL3, NELL2, GSTCD, SLC1A2, TBC1D32, HMGB4, PSMC1, HSDL2, DDX25, FLG, HACE1, KDM1B, TRIM35, EYA4, MOGAT1, PLSCR1, APC, IPCEF1, TAS2R3, LRRC39, SCAF4, SH3TC2, MINDY4, CDH17, IL4R, AMD1, ASPM, SPMIP4, RIMS1, CD160, PPP1R13B, TSPYL4, CIDEC, C22orf39, N4BP2L1, SGPP2, GTF3C6, RPS13, GH2, OPN4, COX7A2L, TRUB1, MTERF2, NLGN1, RAD18, NOTCH4, AKR1C3, NMD3, C2CD5, GSKIP, KCNE1, PCED1B, SASS6, TMEM132E, ANKRD12, DLGAP5, OR51A7, NXPE2, SCMH1, MOS, NECAP2, LRRC7, AFAP1L1, DGLUCY, AP3S2, COPB1, CCK, HCFC2, RPAP3, SLCO1A2, YIPF7, CLDN11, BCL9, ETNK1, FGD4, DISC1, TAS2R4, LDHB, NME7, WIPF3, SMG7, FARSB, ADORA2A, ESYT1, FBXO42, BBOF1, TXNRD1, GAPT, PINX1, SLC60A2, KCNJ8, CDC40, SPATA12, ZNF860, MYNN, CRHR2, RNF182, ARHGAP17, DNAH12, PHACTR1, AMOTL1, CATSPER3, NEDD9, B3GLCT, PCNX1, NSMCE1, MYL6, SBF2, RPF2, HEPACAM, SLC35E3, MBNL1, CHAC2, CABIN1, DENND11, ACTR3, TAGAP, CTBP2, LACTB2, KATNIP, NKAIN3, PDE3B, LIMD2, MBD5, ASTN2, ZNF395, AHCYL2

Column: 41398_2020_1145_MOESM9_ESM.xlsx-Supplementary_Table_12-Unnamed_8
Caption: found that (i) higher inbreeding coefficient (FROH) increased the risk of suffering AD [βFROH (CI9**5**]  Supplementary Tables
Genes (8): SPON1, SYNE2, MKX, DPY19L4, SPIDR, ZNF282, ESR2, ESRP1

Column: 41398_2020_1145_MOESM9_ESM.xlsx-Supplementary_Table_12-Unnamed_9
Caption: found that (i) higher inbreeding coefficient (FROH) increased the risk of suffering AD [βFROH (CI9**5**]  Supplementary Tables
Genes (7): DPY19L4, SPIDR, SYNE2, ESR2, ESRP1, ZNF282, MKX
